Gene lists read by software from the paper's tables and supplementary files (Rummagene). Names were converted to human gene symbols, whatever the organism studied; row order is not kept.

Genes (12): IL4 IL17A IL23A CCL2 HLA-DPB1 IL1A IL12A CD80 IL6 NFASC GAPDH ICAM1
Column: JIR2019-2121849.nxml--Name
Caption: software, and the delta-CT values were calculated. Primers were used for the following genes (**Table 1**)  List of primers used in reverse transcriptase-polymerase chain reactionHLA-DPHLA-DQHLA-DRICAM-1CD80TGF-βIL-1AIL-4IL-6IL-12AIL-17IL-23ACCL2NFκBGAPDH

Paper: PMC6604415
